Gene lists read by software from the paper's tables and supplementary files (Rummagene). Names were converted to human gene symbols, whatever the organism studied; row order is not kept.

Genes (10): AKT1, EGFR, ESR1, FGF2, MAPK1, MAPK3, MAPK8, MMP9, PTGS2, SRC
Column: 13018_2021_Article_2751.nxml--Molecule_name
Caption: active ingredients have a certain affinity and binding activity with the key targets (Table **3**)  Docking score of the active ingredients of RRP and key targetsStigmasterolMAPK1MAPK3AKT1MAPK8ESR1PTGS2EGFRFGF2SRCMMP9

Paper: PMC8515747
